Paper: PMC4808746
Source: Rummagene, which extracts columns of genes from supplementary tables. Genes are given as human symbols even where the study used another organism, and not in the table's order.

Column: ABI2016-9654921.nxml--Gene_name; ABI2016-9654921.nxml--Gene
Caption: the small number of M = 500 (% as speed-up relative to gradient descent). **Table 4**  Descent iterations: average number of iterations for M = 500 and speed-up (in %) in random first-lower descent run-time compared to gradientAQP5CBR1GMEB1LIG3HLA-GHTR3EALDH4A1MRPL9OXTPAX7
Genes (10): ALDH4A1, AQP5, CBR1, GMEB1, HLA-G, HTR3E, LIG3, MRPL9, OXT, PAX7
